Source: Rummagene, which extracts columns of genes from supplementary tables. Genes are given as human symbols even where the study used another organism, and not in the table's order.

Genes (7): CD2, C5, CD4, C2, CD1A, C3, C7
Column: v1.xml-Table_1-SCI_Level

Paper: PMC3579496
